Source: Rummagene, which extracts columns of genes from supplementary tables. Genes are given as human symbols even where the study used another organism, and not in the table's order.

Genes (2269): AAAS, AAR2, AATF, ABCB7, ABCC1, ABCC4, ABCD2, ABCD3, ABCE1, ABCF1, ABCF2, ABCF3, ABI1, ABI3, ACAA1, ACAA2, ACACA, ACAD10, ACAD9, ACAP1, ACAP2, ACAT1, ACBD3, ACD, ACIN1, ACLY, ACOT2, ACOT7, ACOT9, ACOX1, ACSF3, ACSL1, ACSL3, ACSL4, ACSL5, ACSS2, ACTB, ACTC1, ACTG1, ACTN4, ACYP1, ADA, ADAR, ADARB1, ADD1, ADH5, ADK, ADNP, ADPGK, ADRM1, AGAP2, AGFG1, AGK, AGL, AGO1, AGO2, AGPS, AHCTF1, AHCY, AHSA1, AICDA, AIFM1, AIMP1, AIMP2, AIP, AIRIM, AK2, AKAP8, AKT2, ALDH18A1, ALDOA, ALDOC, ALG1, ALG13, ALG8, ALYREF, AMFR, AMPD2, ANXA1, ANXA11, ANXA2, ANXA4, ANXA5, ANXA6, ANXA7, AP1B1, AP1G1, AP1G2, AP1M1, AP1S1, AP2A1, AP2A2, AP2B1, AP2M1, AP3B1, AP3D1, AP3M1, AP3S1, AP4S1, AP5Z1, APEH, APEX1, API5, APLP2, APMAP, APOL2, APOO, APP, AQR, ARAF, ARAP1, ARCN1, ARF1, ARF4, ARF5, ARF6, ARFGEF1, ARFGEF2, ARHGAP30, ARHGAP45, ARHGEF18, ARID1B, ARID2, ARIH2, ARL1, ARL3, ARL6IP5, ARL8B, ARMC1, ARMC6, ARMC8, ARPC2, ARPC3, ARPC4, ARPC5, ARPP19, ASB6, ASCC1, ASCC2, ASCC3, ASF1A, ASF1B, ASH2L, ASNS, ATAD1, ATAD2, ATG3, ATG4B, ATG7, ATM, ATOX1, ATP5ME, ATP5MF-PTCD1, ATP5MG, ATP5PD, ATP5PF, ATP5PO, ATP6V0A1, ATP6V1D, ATR, ATXN10, ATXN2, AUP1, AURKA, AURKB, B3GALT4, BABAM1, BABAM2, BACC1, BAG2, BAG3, BAG4, BAG5, BAG6, BANF1, BASP1, BAX, BAZ1A, BAZ1B, BAZ2A, BCAP31, BCAS2, BCAT1, BCAT2, BCCIP, BCL7B, BCLAF1, BDH1, BET1, BEX3, BID, BIN2, BIN3, BIRC6, BLMH, BLNK, BLOC1S5, BLVRB, BMS1, BNIP1, BOLA2, BOP1, BPNT1, BPTF, BRAT1, BRCC3, BRD2, BRD4, BST2, BTAF1, BTF3, BTK, BTLA, BUB1, BUB3, BUD31, BZW1, C12orf57, C1QBP, C2CD5, C6orf58, C8orf33, C9orf78, CAB39, CABIN1, CALM3, CALR, CALU, CAND1, CAP1, CAPG, CAPZB, CARF, CARM1, CASC3, CASP1, CASP3, CASP4, CBL, CBR1, CBX1, CBX3, CBX5, CCAR1, CCAR2, CCDC51, CCDC6, CCN6, CCNA2, CCNB1, CCNK, CCNT1, CCS, CCT6A, CCZ1B, CD180, CD22, CD2AP, CD37, CD44, CD47, CD48, CD5, CD70, CD79A, CD80, CD81, CD99, CDC16, CDC20, CDC23, CDC26, CDC27, CDC37, CDC40, CDC42, CDC5L, CDC73, CDCA2, CDK1, CDK2, CDK4, CDK6, CDK9, CDKN2A, CDS2, CDV3, CDYL, CEBPZ, CELF1, CELF2, CENPP, CENPV, CEP170, CERT1, CFDP1, CGAS, CHAC2, CHAF1B, CHCHD4, CHD1, CHD3, CHD4, CHERP, CHID1, CHLSN, CHMP5, CHMP6, CHMP7, CHTF18, CHTOP, CHURC1-FNTB, CIAO1, CIAO2A, CIAO2B, CIP2A, CIRBP, CISD1, CISD2, CIT, CIZ1, CKAP4, CKAP5, CKS1B, CKS2, CLASP2, CLIC1, CLIC2, CLIC4, CLINT1, CLIP2, CLK3, CLMN, CLN6, CLPB, CLPP, CLPX, CLUH, CMC1, CMC2, CMTR1, CNBP, CNDP2, CNN2, CNOT1, CNOT2, CNOT3, CNOT7, CNOT9, CNPY2, CNPY3, COA4, COA6, COA7, COASY, COG5, COG6, COIL, COMMD2, COMMD3-BMI1, COMT, COPA, COPB1, COPB2, COPE, COPG1, COPG2, COPS2, COPS4, COPS5, COPS6, COPS7B, COPS8, COPZ1, COQ5, COQ6, COQ8A, COQ9, CORO7-PAM16, COTL1, COX15, COX20, COX5A, COX5B, CPNE1, CPNE3, CPSF1, CPSF2, CPSF3, CPSF4, CPSF6, CPSF7, CPT1A, CPT2, CR2, CRELD2, CRKL, CRLF3, CRYBG1, CSDE1, CSE1L, CSK, CSN3, CSNK2B, CSRP1, CSTF1, CSTF2, CSTF3, CTBP1, CTCF, CTH, CTPS1, CTR9, CTSA, CTSD, CTSV, CTU1, CTU2, CUL1, CUL2, CUL3, CUL4A, CUL4B, CUL5, CUTA, CUTC, CWC22, CWC27, CWF19L1, CWF19L2, CXXC1, CXXC5, CYB5A, CYB5B, CYCS, CYFIP2, CYTIP, CZIB, DARS2, DAXX, DAZAP1, DBNL, DBR1, DCAF1, DCAF7, DCAKD, DCK, DCP1A, DCPH1, DCPS, DCTN1, DCTN2, DCTN4, DCUN1D1, DCUN1D5, DCXR, DDA1, DDB1, DDB2, DDHD1, DDI2, DDOST, DDX1, DDX10, DDX17, DDX18, DDX20, DDX21, DDX23, DDX24, DDX27, DDX28, DDX31, DDX3X, DDX42, DDX46, DDX47, DDX49, DDX5, DDX50, DDX51, DDX52, DDX54, DDX55, DDX56, DDX6, DECR1, DEK, DENR, DERA, DFFA, DGCR8, DGKA, DGKE, DGKH, DHFR, DHRS7, DHX15, DHX16, DHX30, DHX33, DHX36, DHX37, DHX38, DHX9, DIDO1, DIP2B, DIS3, DKC1, DLD, DLGAP4, DMAC1, DNAJB6, DNM1L, DNM2, DNMBP, DNMT1, DNPEP, DNPH1, DOCK2, DOCK8, DOHH, DOK3, DOT1L, DPH2, DPH5, DPM1, DPP3, DPP7, DPP9, DPY30, DR1, DRAP1, DRG1, DRG2, DSN1, DSTN, DTD1, DUS3L, DUT, DYM, DYRK1A, EBF2, EBI3, EBNA1BP2, ECD, ECE1, ECH1, ECI1, ECPAS, ECSIT, ECT2, EDC3, EDC4, EDF1, EDRF1, EEA1, EED, EEF1A1, EEF1B2, EEF1D, EEF1G, EEF2, EEFSEC, EFHD2, EFL1, EGLN1, EHD1, EHD3, EHD4, EHMT1, EHMT2, EIF1, EIF2A, EIF2B4, EIF2D, EIF3A, EIF3B, EIF3C, EIF3D, EIF3E, EIF3F, EIF3G, EIF3H, EIF3I, EIF3J, EIF3K, EIF3L, EIF3M, EIF4G3, EIF5A, EIF5B, EIPR1, ELAVL1, ELMO1, ELOB, ELOC, ELP1, ELP2, ELP3, ELP4, ELP5, EMC1, EMC2, EMC3, EMC7, EMC8, EMD, EMG1, ENSA, ENY2, EP300, EPB41L2, EPN1, EPS15, ERAL1, ERAP1, ERBIN, ERH, ERLIN2, ERO1A, ERP29, ERP44, ESF1, ESYT1, ESYT2, ETFA, ETFB, ETHE1, ETS1, ETV6, EVL, EWSR1, EXOC1, EXOC2, EXOC3, EXOC6, EXOSC9, EYA3, EZH2, EZR, FABP5, FADD, FADS1, FADS2, FAF1, FAF2, FAM107B, FAM3C, FAS, FBLL1, FBXO22, FCER2, FCF1, FCHO1, FCSK, FDPS, FEN1, FERMT3, FGD3, FHIT, FHOD1, FIS1, FKBP11, FKBP2, FKBP3, FKBP4, FKBP5, FKBP8, FLI1, FLII, FLNA, FLNB, FLOT1, FLOT2, FMNL1, FMR1, FN1, FNBP1, FNTA, FOCAD, FOXK1, FOXK2, FRG1, FRMD8, FRYL, FSCN1, FSD1L, FTH1, FTO, FUBP1, FUBP3, FUS, FXN, FXR1, FXR2, FYTTD1, G3BP1, G3BP2, G6PD, GABPA, GAK, GALE, GALK1, GALK2, GAMT, GANAB, GAR1, GATAD2B, GATB, GATM, GBF1, GCA, GCC2, GCDH, GCFC2, GCHFR, GCN1, GCSAM, GCSH, GDAP1, GEMIN2, GEMIN4, GFM1, GFPT1, GGA2, GGA3, GGCT, GGH, GID8, GINS3, GIPC1, GIT1, GIT2, GLB1, GLDC, GLMN, GLOD4, GLRX3, GLRX5, GLTP, GLYR1, GMDS, GMEB1, GMFB, GMFG, GMIP, GMPPA, GMPPB, GMPR2, GNA13, GNAI2, GNAI3, GNAS, GNB1, GNB1L, GNL1, GNL3, GNL3L, GNPAT, GNPNAT1, GOLIM4, GOLM1, GON7, GOPC, GOSR1, GPD2, GPHN, GPKOW, GPS1, GPX4, GRAP, GRAP2, GRB2, GRHPR, GRIPAP1, GRK6, GRN, GRSF1, GRWD1, GSDMD, GSDME, GSE1, GSK3A, GSK3B, GSS, GSTCD, GSTK1, GSTM1, GSTO1, GSTP1, GTF2B, GTF2I, GTPBP4, GYS1, H2AZ2, H3-3B, H3-7, HACD3, HACL1, HACL2, HADHA, HADHB, HARS2, HAT1, HAX1, HBS1L, HCCS, HCFC1, HCLS1, HDAC1, HDAC2, HDGF, HDHD5, HDLBP, HEBP2, HECTD1, HELLS, HERC4, HEXA, HEXB, HGH1, HGS, HIBCH, HINT1, HINT2, HIP1R, HJURP, HK1, HK2, HLA-A, HLA-B, HLA-C, HLA-DMA, HLA-DPA1, HLA-DPB1, HLA-DQA1, HLA-DQA2, HLA-DQB1, HLA-DRA, HLA-DRB3, HLA-DRB4, HLA-DRB5, HM13, HMBS, HMGA1, HMGB1, HMGB2, HMGB3, HMGCL, HMGN5, HMOX1, HMOX2, HNRNPAB, HNRNPC, HNRNPD, HNRNPDL, HNRNPF, HNRNPH1, HNRNPK, HNRNPL, HNRNPM, HNRNPR, HNRNPU, HOOK3, HPDL, HPRT1, HPS6, HSCB, HSD17B10, HSD17B4, HSDL2, HSF1, HSPA9, HSPB1, HTRA2, HTT, HUWE1, HVCN1, HYOU1, IAH1, ICAM1, ICAM2, ICAM3, ID3, IDE, IDH3A, IDH3B, IDH3G, IDI1, IFI30, IFIT3, IFRD2, IFT74, IGBP1, IGF2R, IKBKB, IKBKG, IKZF1, IKZF2, IKZF3, IL3RA, ILF2, ILF3, ILK, ILKAP, IMMT, IMP3, IMP4, IMPA1, INF2, INIP, INPP5D, INPPL1, INTS10, INTS11, INTS5, INTS9, IP6K1, IPO11, IPO4, IPO5, IPO7, IPO8, IPO9, IQGAP2, IQSEC1, IRAG2, IREB2, IRF2, IRF3, IRF4, IRF5, IRGQ, ISG20, ISOC1, ISOC2, IST1, ISY1, ITCH, ITGAL, ITGB2, ITPA, ITPR2, ITSN2, IVD, IVNS1ABP, IWS1, JAK3, JCHAIN, KCMF1, KCTD5, KDM1A, KDM2A, KDM3B, KDM4B, KDSR, KEAP1, KHSRP, KIAA0930, KIF11, KIF14, KIF15, KIF22, KIF23, KIF2A, KIF2C, KIF4A, KIF5B, KIFC1, KIN, KNOP1, KNTC1, KPNB1, KRI1, KRR1, KTI12, KTN1, KYAT3, KYNU, LACTB, LAMP1, LAMP2, LARP1, LARP4, LARP7, LAS1L, LASP1, LAT2, LBR, LCK, LDB1, LDHA, LDHB, LEMD3, LETM1, LILRB4, LIMA1, LIMD1, LIMD2, LIME1, LIMS1, LMAN1, LMAN2, LMNA, LMNB1, LMNB2, LMO7, LONP1, LPXN, LRBA, LRCH3, LRCH4, LRWD1, LSG1, LSM12, LSM2, LSM3, LSM4, LSM5, LSM6, LSM7, LSM8, LSP1, LSR, LTN1, LTV1, LUC7L, LUZP1, LY75, LYAR, LYRM7, MACF1, MAGOHB, MAK16, MALT1, MAP1LC3B, MAP1S, MAP3K4, MAP4, MAT2B, MATR3, MAU2, MAVS, MBD1, MBD2, MBD3, MBNL1, MBOAT7, MCAM, MCCC1, MCCC2, MCM2, MCM3, MCM4, MCM5, MCM6, MCM7, MCMBP, MCRIP1, MCTS1, MCU, MDC1, MDN1, ME2, MEAF6, MED1, MED14, MED19, MED23, MED25, MED30, MED4, MED8, MEF2B, MEF2C, MEF2D, MEMO1, MEPCE, MESD, METAP2, METTL26, MFAP1, MFN2, MGAT1, MGAT2, MGLL, MGMT, MIA2, MICOS13, MIDEAS, MIF, MIPEP, MLEC, MLF2, MLH1, MLST8, MMAB, MMGT1, MMS19, MNDA, MOB1A, MOB3A, MOGS, MON2, MORC2, MORF4L1, MOV10, MPG, MPHOSPH10, MRE11, MRI1, MRM1, MRM2, MRM3, MRPL27, MRPL39, MRPL42, MRPL45, MRPL58, MRPS17, MRPS22, MRPS7, MRTFA, MRTO4, MS4A1, MSH2, MSH3, MSH6, MSI2, MSTO1, MT-ATP6, MT-CO1, MT-CO2, MT-CYB, MTA1, MTA2, MTAP, MTCH2, MTDH, MTHFD1, MTHFD1L, MTMR6, MTOR, MTPAP, MTPN, MTREX, MTX1, MTX2, MVK, MVP, MX1, MYCBP2, MYD88, MYDGF, MYG1, MYH14, MYH9, MYL6, MYO1C, MYO1D, MYO1E, MYO1G, MYO6, MYO9B, MZB1, NAA10, NAA15, NAA20, NAA25, NAA35, NAA50, NAB2, NACA, NACC1, NAGK, NAMPT, NAP1L1, NASP, NAT10, NBN, NCBP1, NCBP2, NCDN, NCF1, NCF2, NCF4, NCK1, NCLN, NCOA5, NCOA7, NCOR2, NCSTN, NDC1, NDE1, NDRG3, NDUFA10, NDUFAF1, NDUFB10, NDUFB9, NDUFS7, NDUFS8, NEDD8, NEK9, NELFA, NELFB, NELFE, NFATC1, NFKB1, NFKB2, NFS1, NFU1, NFX1, NFXL1, NFYA, NFYC, NGDN, NGLY1, NHEJ1, NHP2, NIBAN3, NIP7, NIPBL, NIT2, NKRF, NLE1, NLRP2, NMD3, NME1, NME2, NMI, NMRAL1, NMT1, NOA1, NOB1, NOC2L, NOC3L, NOC4L, NOL10, NOL11, NOL6, NOL7, NOL8, NOL9, NOLC1, NOM1, NOMO2, NONO, NOP10, NOP14, NOP16, NOP2, NOP53, NOP56, NOP58, NOP9, NOSIP, NPEPPS, NPLOC4, NPM1, NPM3, NPTN, NQO1, NRBP1, NRDC, NRP2, NSA2, NSD2, NSDHL, NSF, NSMCE4A, NSRP1, NSUN2, NSUN5, NSUN6, NT5C, NTMT1, NTPCR, NUBP1, NUBP2, NUCB1, NUCB2, NUCKS1, NUDC, NUDT21, NUDT4, NUDT5, NUFIP2, NUMA1, NUP214, NUP35, NUP37, NUP42, NUP43, NUP50, NUP54, NUP58, NUP62, NUP85, NUP88, NUP93, NUP98, NUTF2, NVL, NXF1, OAS2, OGA, OGDH, OGFR, OGT, OLA1, OPA1, ORC2, ORC3, ORC4, OS9, OSBP, OSTF1, OTUB1, OVCA2, OXA1L, OXSM, OXSR1, P4HA1, P4HB, PA2G4, PAAF1, PABPC1, PABPC4, PABPN1, PACS1, PAF1, PAFAH1B1, PAIP1, PAK1, PAK2, PALM2AKAP2, PANK2, PARK7, PARN, PARP1, PARP10, PARVB, PARVG, PAWR, PAX5, PBDC1, PBK, PBRM1, PCBP1, PCBP2, PCF11, PCID2, PCIF1, PCM1, PCNA, PCNT, PDCD11, PDCD4, PDCD5, PDCD6, PDCL3, PDE12, PDIA3, PDIA4, PDIA6, PDPK1, PDS5A, PDS5B, PDXK, PEA15, PEBP1, PEF1, PELO, PELP1, PEPD, PES1, PEX1, PEX14, PEX19, PEX3, PEX5, PFDN1, PFDN2, PFDN4, PFDN5, PFDN6, PGAM1, PGAM5, PGK1, PGM1, PGM2, PGM3, PGP, PGPEP1, PHAX, PHB1, PHB2, PHF12, PHF3, PHF5A, PHF6, PHF8, PHGDH, PHIP, PHPT1, PIGK, PIGS, PIGT, PIH1D1, PIMREG, PIN1, PIN4, PITPNA, PKN1, PLCG2, PLEC, PLEK, PLIN2, PLIN3, PLK1, PLRG1, PML, PMM2, PMPCB, PMS1, PMS2, PMVK, PNKP, PNO1, PNPLA6, PNPO, PNPT1, POGZ, POLDIP3, POLR1C, POLR1D, POLR1E, POLR1G, POLR2B, POLR2C, POLR2D, POLR2E, POLR2G, POLR2I, POLR3A, PON2, POP1, POU2F1, PPAN-P2RY11, PPIA, PPIB, PPID, PPIE, PPIF, PPIG, PPIH, PPIL1, PPIL2, PPIL3, PPIL4, PPIP5K1, PPIP5K2, PPM1A, PPM1G, PPME1, PPP1CA, PPP1CB, PPP1CC, PPP1R12A, PPP1R18, PPP1R2, PPP2R1A, PPP4C, PPP4R1, PPP4R2, PPP5C, PPP6R1, PPP6R3, PPT1, PPWD1, PQBP1, PRC1, PRCC, PRDX1, PRDX2, PRDX3, PRDX4, PRDX5, PRDX6, PREB, PREP, PREX1, PRKAG1, PRKCSH, PRKDC, PRKRA, PRMT1, PRPF19, PRPF3, PRPF31, PRPS1, PRPS2, PSD4, PSIP1, PSMA2, PSMA4, PSMB8, PSMB9, PSMC3, PSMC3IP, PSMD1, PSMD2, PSMD3, PSMD4, PSMD5, PSMD6, PSMD7, PSMD8, PSME1, PSME2, PSME3, PSME3IP1, PSME4, PSMF1, PSMG1, PSMG3, PSPC1, PTBP1, PTBP3, PTCD3, PTGES2, PTK2B, PTMA, PTPA, PTPN2, PTPRC, PUDP, PUF60, PUM1, PUM3, PURA, PUS1, PUS3, PUS7, PWP1, PWP2, PYCR2, PYGB, PYM1, PYURF, QDPR, QTRT2, RAB10, RAB14, RAB18, RAB1A, RAB1B, RAB21, RAB27A, RAB2A, RAB35, RAB3D, RAB5C, RAB6A, RAB7A, RAB8A, RAB9A, RABEP2, RABL6, RAC1, RAC2, RACK1, RAD21, RAD50, RAD54L2, RAF1, RAI1, RALA, RALY, RAN, RANBP1, RAP1A, RAP1B, RAP1GDS1, RAP2B, RAVER1, RB1, RBBP4, RBBP5, RBBP7, RBM10, RBM12, RBM12B, RBM14, RBM15, RBM17, RBM19, RBM22, RBM25, RBM26, RBM27, RBM28, RBM3, RBM33, RBM34, RBM38, RBM39, RBM4, RBM42, RBM45, RBM47, RBM5, RBM6, RBM8A, RBMX, RBP2, RBX1, RCC1, RCC2, RCL1, RCN1, RCOR1, RDH11, RDH13, RDX, REL, RELA, RELB, REPS1, RER1, REXO4, RFC1, RFC2, RFC3, RFC4, RFC5, RFT1, RFTN1, RFX5, RGS10, RGS11, RHOA, RHOG, RHOT2, RIC8A, RIF1, RING1, RINT1, RIOX1, RIOX2, RNASEH2B, RNASET2, RNF138, RNF20, RNF213, RNF25, RNF31, RNF40, RNPS1, RO60, ROCK1, ROCK2, RPA1, RPA2, RPAP1, RPAP3, RPE, RPF1, RPF2, RPIA, RPL10, RPL11, RPL14, RPL15, RPL17, RPL18A, RPL19, RPL22L1, RPL24, RPL26, RPL27A, RPL30, RPL32, RPL37A, RPL5, RPN1, RPN2, RPP30, RPP40, RPRD2, RPS15, RPS19BP1, RPS21, RPS4Y1, RPS5, RPSA, RRAGA, RRAGC, RRAS2, RRBP1, RRM1, RRP1, RRP12, RRP15, RRP1B, RRP7A, RRP8, RRS1, RSF1, RSL1D1, RSL24D1, RSU1, RTCA, RTCB, RTF1, RTF2, RTN3, RTN4, RTRAF, RTTN, RUFY1, RUNX3, RWDD1, RWDD4, S1PR4, SAAL1, SACM1L, SAE1, SAFB, SAFB2, SAMD1, SAMD9, SAMM50, SAP18, SAP30BP, SAR1A, SAR1B, SARNP, SARS2, SART3, SASH3, SBDS, SBF1, SBNO1, SCAF4, SCAF8, SCARB2, SCFD1, SCLY, SCO1, SCO2, SCP2, SCPEP1, SCRIB, SCRN1, SCRN2, SCRN3, SCYL1, SCYL2, SDE2, SDF4, SDHA, SDHB, SEC11A, SEC13, SEC16A, SEC24C, SEC31A, SEC63, SELENOF, SELENOH, SELENOT, SELL, SENP3, SEPHS2, SEPTIN11, SEPTIN7, SET, SETD3, SF3A1, SF3A2, SF3A3, SF3B1, SF3B2, SF3B3, SF3B4, SF3B5, SF3B6, SFPQ, SFXN1, SGF29, SGPP1, SGTA, SH3BGRL3, SHC1, SHKBP1, SHOC2, SIK3, SIN3A, SIRT7, SKIC2, SKIC3, SKIC8, SKP1, SLBP, SLC1A4, SLC43A3, SLC44A1, SLC4A1AP, SLIRP, SLK, SLTM, SMAD2, SMAD4, SMAP1, SMAP2, SMARCB1, SMARCD2, SMC1A, SMC2, SMC3, SMC4, SMC5, SMC6, SMG8, SMG9, SMNDC1, SMU1, SMYD5, SND1, SNIP1, SNRPA, SNRPD1, SNRPD2, SNRPD3, SNRPG, SNRPN, SNU13, SNW1, SNX1, SNX12, SNX2, SNX27, SNX3, SNX5, SNX6, SNX8, SON, SP100, SP110, SP140, SPAG1, SPAG7, SPAG9, SPART, SPC24, SPCS1, SPCS2, SPCS3, SPEN, SPTBN1, SQOR, SRA1, SRC, SREK1, SRI, SRP14, SRP19, SRP54, SRP68, SRP72, SRPK1, SRPRA, SRPRB, SRRM1, SRRM2, SRRT, SRSF1, SRSF11, SRSF2, SRSF3, SRSF5, SRSF6, SRSF7, SRSF9, SSBP1, SSH1, SSR3, SSRP1, SSU72, ST20-MTHFS, STAG2, STAM, STAM2, STAT1, STAT2, STAT3, STAT5A, STAT6, STAU2, STIM1, STIP1, STK10, STK24, STK26, STK4, STMN1, STOM, STRAP, STRBP, STRN, STRN3, STRN4, STT3A, STT3B, STUB1, STX4, STX5, STX7, STX8, SUCLA2, SUGP1, SUGP2, SUMF2, SUMO1, SUN2, SUPT5H, SUPT6H, SUPV3L1, SURF4, SURF6, SUZ12, SWAP70, SYAP1, SYK, SYMPK, SYNC, SYNE1, SYNE2, SYNE3, SYNGR2, SYNM, SYPL1, SYVN1, SZRD1, TACC1, TACC3, TACO1, TAF10, TAF15, TAF7, TAMM41, TAOK3, TAP1, TAP2, TAPBP, TARBP2, TBCA, TBCB, TBCD, TBCE, TBK1, TBL2, TBL3, TCEA1, TCF12, TCF25, TCF3, TCIRG1, TECR, TEFM, TELO2, TENT4B, TERF2, TES, TEX10, TFAM, TFAP4, TFB1M, TFB2M, TFCP2, TFG, TFRC, TGFB1, THADA, THOC1, THOC2, THOC3, THOC5, THOC6, THOP1, THTPA, THYN1, TIA1, TIAL1, TIFA, TIGAR, TIMM13, TIMM23, TIMM44, TIMM50, TIMM8B, TIPIN, TIPRL, TKFC, TKT, TLK1, TLN1, TM9SF4, TMA16, TMED2, TMED5, TMED7-TICAM2, TMED8, TMED9, TMEM205, TMEM222, TMEM39B, TMF1, TMOD3, TMX1, TMX2, TMX3, TNIK, TNIP1, TNPO1, TNPO2, TNPO3, TOE1, TOM1, TOMM20, TOMM22, TOMM34, TOMM40, TOMM6, TONSL, TOP1, TOP2A, TOP2B, TOP3B, TOR1AIP1, TOR3A, TOR4A, TP53RK, TPD52, TPD52L2, TPM3, TPM4, TPP1, TPP2, TPR, TPT1, TRA2A, TRA2B, TRABD, TRAF1, TRAF3IP3, TRAP1, TRAPPC14, TRAPPC2L, TRAPPC4, TREX1, TRIM21, TRIM28, TRIP10, TRIP12, TRIP4, TRIP6, TRIR, TRMT1, TRMT1L, TRMT61A, TRNT1, TRRAP, TSEN34, TSFM, TSG101, TSLIG2, TSN, TSNAX, TSR1, TSSC4, TSTD1, TTC1, TTC27, TTC4, TTC5, TTF2, TTI1, TTI2, TUBB, TUBGCP4, TUFM, TUT7, TWF1, TWF2, TXLNA, TXLNG, TXNL1, TXNRD1, TXNRD2, TYK2, TYMP, U2AF1, U2AF2, U2SURP, UAP1, UBA1, UBA3, UBA5, UBA6, UBAC1, UBAP2, UBE2A, UBE2C, UBE2D2, UBE2E1, UBE2I, UBE2K, UBE2M, UBE2N, UBE2O, UBE2S, UBE2Z, UBE3A, UBE3C, UBE4A, UBE4B, UBL4A, UBN2, UBQLN2, UBR1, UBR2, UBR4, UBR5, UBTF, UBXN1, UBXN4, UBXN6, UBXN7, UCHL1, UCHL3, UCHL5, UCK2, UFD1, UFL1, UFM1, UGDH, UHRF1, UHRF2, UIMC1, UMPS, UPF1, UPF2, UQCC2, UQCR10, UQCRB, UQCRC1, UQCRC2, UQCRH, UQCRQ, URB2, URM1, USO1, USP11, USP39, USP9X, UTP15, UTP18, UTP20, UTP25, UTP3, UTP4, UTP6, VAC14, VAPA, VASP, VAV1, VAV2, VBP1, VCL, VDAC1, VDAC2, VDAC3, VEZF1, VPS16, VPS25, VPS28, VPS29, VPS35, VPS45, VPS4A, VPS4B, VPS51, VPS53, VRK1, VRK2, VTA1, VWA8, WAC, WAPL, WAS, WASF1, WASF2, WASHC2A, WBP11, WDFY4, WDHD1, WDR1, WDR11, WDR12, WDR18, WDR24, WDR3, WDR33, WDR36, WDR4, WDR43, WDR44, WDR46, WDR48, WDR5, WDR55, WDR6, WDR62, WDR70, WDR74, WDR75, WDR77, WDR82, WDR89, WIPF1, WNK1, WWP2, XAB2, XPC, XPO1, XPO4, XPO5, XPO6, XPO7, XPOT, XRCC1, XRCC5, XRCC6, XRN2, YJU2, YKT6, YLPM1, YRDC, ZBTB48, ZC3H4, ZC3HC1, ZFPL1, ZFR, ZGPAT, ZMAT2, ZMPSTE24, ZMYM3, ZNF296, ZNF668, ZNF706, ZNRD2, ZNRF2, ZPR1, ZW10, ZYX, ZZEF1
Column: BLOOD_BLD-2022-017839-mmc3.xlsx-volcano_OSU-id
Caption: Supplemental Table 3

Paper: PMC10646824 (part 2 of 5)
